Paper: PMC12047246
Source: Rummagene, which extracts columns of genes from supplementary tables. Genes are given as human symbols even where the study used another organism, and not in the table's order.

Column: Supplemental_Table_S4.xlsx-Table_S4-gene
Genes (276): AAMDC ABCC1 ABO ABT1 ACAD10 ACBD4 ACTN4 ADAMTS3 ADAMTSL3 AFF1 AGAP1 AGMO AHCY AP1B1 ARHGAP15 ARHGAP18 ARHGAP27 ARHGAP35 ARID1A ARIH2 AS3MT ASGR2 ASH1L ASPSCR1 ASRGL1 ATF1 ATG7 ATXN2L B3GNT2 B4GALT6 BAZ1B BCL7A BPIFA2 BRINP2 BSN BTN3A1 BTN3A3 C14orf132 C1QBP C1S C21orf91 CACNA1C CACNA2D3 CALCRL CAMK1D CAMKV CAPN12 CBFA2T3 CCDC30 CCDC62 CCL21 CCL3 CCR6 CDH13 CDKN2C CERS5 CES1 CFAP251 CLCN6 CLEC16A CLNS1A CMKLR2 CNNM2 CNR2 COL18A1 COL24A1 COL4A2 COL6A1 COLGALT1 COX14 CRHR1 CRISPLD1 CRYBG2 CSE1L CTSD CXCR1 CYC1 CYP26B1 DAB1 DAGLA DAND5 DCAF12 DCBLD2 DENND2A DENND2B DEPDC5 DIP2C DISP3 DNAH10 DNAJC8 DST DYM DYSF ECE1 ELSPBP1 EN1 ENY2 EPM2A EREG ERLIN1 ERP44 EYS F2 FA2H FADD FADS2 FAF1 FAT3 FBN2 FBXO47 FCN3 FCSK FERMT3 FGF9 FLT3LG FLT4 FOXK2 FOXN1 FST GFRA2 GHR GMNC GOLPH3L GPD1 GREB1L GRHL1 GRIA1 GRIN2C GRIN3A GRM4 GUCY1A1 H2BC11 HECTD4 HELZ HERC2 HLCS HOXB2 HPD HSD17B6 HSF2BP IDUA IFI16 IL18R1 IL1R1 IL33R ITPK1 KANSL1 KCNG2 KCNQ1 KDF1 KDM4B KHDRBS2 KIF27 KIF3B KLK11 LACTBL1 LCLAT1 LDLR LINC02210-CRHR1 LRP4 MAEA MANEA MAP3K3 MAPT MARK3 MGST1 MLXIP MLXIPL MOG MRTFA MTNR1B MYBPC3 MYT1L NAPRT NEU1 NFATC3 NFKBIA NICN1 NOS1 NOTCH2 NT5C2 OCA2 OCM2 OPLAH OPN1SW OR4A5 OSTN P3H4 PBRM1 PCSK5 PDCL2 PDE4B PGAP6 PIGU PIGV PKD2L1 PKNOX2 PLCD3 PLEKHM1 PLXDC1 POM121L2 PREX1 PROZ PRR14L PRRC2B PSMD9 PTCH1 PYY RASA3 RELB RILPL1 RNF216 ROPN1L RPH3AL RPS10 RRP1B RSPH6A RTEL1 S1PR4 SAFB2 SASH1 SBF2 SCARB1 SDCCAG8 SETD1B SGCD SH2B3 SIK3 SKAP1 SLC22A11 SLC30A7 SLC7A10 SMAP2 SMG1 SNRPF SORCS3 SPOCD1 SPPL2C ST3GAL6 STH TBX18 TCTA TEF TESK2 THADA TLE4 TMEM116 TMEM18 TMEM43 TNFAIP1 TNRC6B TOMM40 TPCN2 TPPP TRIM58 TRNP1 TRPC6 TTC32 UCK2 UGGT1 UGT2B10 UGT8 ULBP1 ULBP2 USO1 USP3 USP40 VPS53 WASF2 WASHC4 WDR64 ZDHHC18 ZFP36L2 ZNF322 ZNF516 ZNRD2
